Paper: PMC3235158
Source: Rummagene, which extracts columns of genes from supplementary tables. Genes are given as human symbols even where the study used another organism, and not in the table's order.

Column: pone.0028719.pdf-1-Unnamed_0
Genes (8): ASCL1, EN1, FOXA2, LMX1B, NEUROG2, OTX2, PAX2, PAX5
